Gene lists read by software from the paper's tables and supplementary files (Rummagene). Names were converted to human gene symbols, whatever the organism studied; row order is not kept.

Genes (1580): AANAT, ABCA2, ABCA7, ABCB8, ABCB9, ABCD1, ABHD11, ABHD16B, ABHD17A, ABHD8, ACACB, ACADS, ACBD4, ACD, ACOXL, ACP4, ACSS1, ADAM8, ADAMTS7, ADAMTSL1, ADCK5, ADD2, ADGRB2, ADGRE5, ADGRF3, ADGRF5, ADIRF, ADISSP, ADM5, ADRM1, AEBP1, AGPAT2, AGRN, AGTRAP, AIFM2, AIFM3, AIMP2, AKNA, AKT1, AKT2, ALDH16A1, ALDH1B1, ALDH4A1, ALDOA, ALKBH2, ALKBH4, ALYREF, AMDHD2, AMH, AMIGO3, AMPD2, ANAPC11, ANAPC2, ANGPTL4, ANGPTL8, ANK1, ANKLE1, ANKRD13B, ANKRD13D, ANKRD18A, ANKRD30BL, ANKRD34A, ANKRD39, ANKS3, ANLN, ANO7, ANPEP, ANTKMT, ANXA6, AP1M1, AP5Z1, APBA3, APBB1, APC2, APLN, APOBEC3G, APOBEC4, APOC1, APRT, ARFGAP1, ARFRP1, ARHGAP11A, ARHGAP11B, ARHGAP33, ARHGAP45, ARHGAP8, ARHGDIA, ARHGEF1, ARHGEF16, ARHGEF19, ARHGEF25, ARL2, ARL6IP4, ARL9, ARMC5, ARMC6, ARPC1B, ARRB2, ARRDC1, ARSL, ARTN, ARVCF, ASF1B, ASIC3, ASL, ASPHD1, ASPM, ASPSCR1, ATAD3A, ATAD3B, ATG16L2, ATG2A, ATG4D, ATN1, ATP2A1, ATP5F1D, ATP5ME, ATP6V0E2, ATXN7L2, AUNIP, AURKA, AURKAIP1, AURKB, AZIN2, B3GAT3, B3GNT7, B4GALNT1, B4GALT2, B4GALT7, B9D1, B9D2, BAD, BAIAP3, BBC3, BBLN, BCAR1, BCAT2, BCL2L12, BCL3, BCL9L, BCORL1, BICRA, BIN1, BIRC5, BLID, BMP4, BOP1, BORCS8, BRAT1, BRF1, BRI3BP, BRICD5, BRMS1, BRSK1, BSG, BTBD2, BUB1, BUB1B, C11orf68, C12orf57, C19orf25, C19orf47, C19orf53, C1orf159, C21orf58, C3, C3orf18, C8orf88, CACFD1, CACNB1, CACTIN, CALHM1, CALHM2, CALML3, CALR, CAMK2N2, CAMTA2, CAPN10, CAPN15, CARD10, CARD19, CARD9, CARMIL2, CASKIN2, CATSPERQ, CBARP, CBLC, CBS, CBX2, CBX6, CBX8, CCBE1, CCDC102A, CCDC106, CCDC124, CCDC134, CCDC136, CCDC148, CCDC150, CCDC152, CCDC157, CCDC200, CCDC24, CCDC57, CCDC61, CCDC74A, CCDC78, CCDC85B, CCDC86, CCDC88B, CCHCR1, CCL2, CCM2, CCNA2, CCNB1, CCNB2, CCNF, CCNO, CD151, CD320, CD40, CD83, CDC20, CDC25A, CDC25B, CDC25C, CDC34, CDC42EP1, CDC42EP2, CDC42EP5, CDC45, CDCA2, CDCA3, CDCA5, CDCA7L, CDCA8, CDH5, CDHR2, CDHR5, CDK1, CDK20, CDK2AP2, CDK5, CDKN2C, CDKN3, CDT1, CEMP1, CENPA, CENPB, CENPE, CENPF, CENPM, CENPO, CENPW, CEP131, CEP170B, CEP55, CEP72, CFAP157, CFAP46, CFI, CHAF1A, CHCHD10, CHCHD5, CHDH, CHERP, CHGA, CHLSN, CHN1, CHPF, CHPT1, CHRNA1, CHRNB1, CHRNB2, CHST10, CHTF18, CIAO3, CIC, CIMIP2A, CISD3, CIT, CKAP2L, CKLF, CKS1B, CLASRP, CLCN2, CLCN7, CLDN11, CLDN2, CLIC6, CLIP3, CLMB, CLN6, CLPP, CLUH, CMBL, CNIH2, CNIH3, CNKSR2, CNNM1, CNRIP1, CNTNAP1, COL11A2, COL16A1, COL18A1, COL7A1, COL8A1, COL9A2, COMMD4, COMTD1, COPE, COQ4, COQ8A, COQ8B, CORO1A, CORO1B, CORO2B, COTL1, COX14, COX8A, COXFA4L2, CPSF1, CRACR2A, CRELD2, CRIP2, CROCC, CRTC1, CRYBB3, CSF1, CSF2, CSF3, CSK, CSKMT, CSNK1G2, CTRL, CTSW, CTU2, CUEDC2, CX3CL1, CXCL1, CXCL5, CXCL8, CYB5R5, CYBA, CYC1, CYGB, CYP26B1, CYP27B1, CYP2D7, CYP2S1, D2HGDH, DAGLA, DAP, DBF4B, DCAF15, DCTPP1, DCXR, DDIT4L, DDX25, DDX39A, DDX49, DDX51, DEAF1, DENND2A, DENND4B, DEPDC1, DEPDC1B, DERL3, DGCR6L, DGKD, DGKG, DGKZ, DHFR, DHODH, DHRS13, DHX37, DIPK1B, DISP2, DISP3, DKK2, DLEC1, DLGAP5, DLK2, DLL1, DMPK, DMRT2, DMTN, DNALI1, DND1, DNLZ, DNM1, DNMT3B, DNPEP, DOC2A, DOHH, DOK1, DOK3, DOK7, DPF1, DPH2, DPM2, DPM3, DPP7, DPP9, DPYSL4, DRAP1, DTX2, DTX3, DTYMK, DUS1L, DUS3L, DUSP2, DUSP9, DVL1, DXO, DYNC2I2, E2F1, E2F2, E2F4, E2F8, E4F1, ECE2, ECHDC3, ECI1, ECSIT, EDF1, EEF1D, EEF2KMT, EFEMP2, EFHD2, EGFL7, EHMT1, EHMT2, EID3, EIF4EBP1, EIF5A, ELOB, ELOF1, EME1, EME2, EMILIN2, EMILIN3, EMP3, ENG, ENGASE, ENKD1, ENO3, EPCAM, EPOP, ERCC2, ERF, ERLN, ESAM, ESCO2, ESPL1, ESPN, ETV4, EXOSC4, EXOSC5, F12, F2, FAAH, FAAP100, FADS3, FAM167A, FAM174C, FAM229B, FAM3A, FAM89B, FANCA, FANCG, FARSA, FASN, FASTK, FASTKD4, FBRSL1, FBXL14, FBXL15, FBXL6, FBXO41, FBXO6, FBXW5, FBXW9, FCHO1, FDX2, FDXR, FER1L5, FERMT3, FES, FEZ1, FGFR4, FHL1, FIS1, FKBP10, FKBP8, FLNA, FLNC, FLOT2, FLRT1, FLT3LG, FLYWCH1, FLYWCH2, FMOD, FN3K, FNDC10, FNDC8, FOXD2, FOXL2NB, FOXM1, FOXP4, FPGS, FREM2, FRMPD2, FRS3, FSCN1, FSD1, FUOM, FXYD5, FZR1, G0S2, G6PC3, G6PD, GADD45GIP1, GAL, GAMT, GAS2L1, GAS2L3, GAS6, GBGT1, GCAT, GCDH, GCHFR, GDPD5, GDPGP1, GFER, GGT1, GHRL, GINS2, GIT1, GLB1L2, GLB1L3, GLI1, GLI4, GLIS2, GLYCTK, GMPPB, GNAT1, GNB1L, GNB2, GNB3, GP1BA, GP6, GPAA1, GPAT2, GPBAR1, GPC1, GPER1, GPR137, GPR141, GPR146, GPR173, GPR176, GPR63, GPRC5B, GPS1, GPSM1, GPSM3, GPX1, GPX4, GRIN2C, GRIN2D, GRK2, GRK6, GSDMD, GSTM1, GSTM4, GSTP1, GTSE1, GUK1, H1-1, H1-10, H1-2, H1-3, H1-4, H1-5, H2AC11, H2AC12, H2AC13, H2AC14, H2AC15, H2AC16, H2AC17, H2AC20, H2AC21, H2AC25, H2AC4, H2AC6, H2AC8, H2AX, H2AZ1, H2BC11, H2BC12, H2BC13, H2BC14, H2BC15, H2BC17, H2BC18, H2BC21, H2BC26, H2BC3, H2BC5, H2BC9, H3C1, H3C10, H3C11, H3C12, H3C13, H3C2, H3C3, H3C4, H3C6, H3C7, H3C8, H4C1, H4C11, H4C12, H4C13, H4C16, H4C2, H4C3, H4C4, H4C5, H4C6, H4C8, H4C9, HAGHL, HAPLN3, HAS2, HASPIN, HAUS7, HCAR1, HCFC1, HDAC10, HDAC7, HDHD5, HFE, HHEX, HHIP, HIC1, HIVEP3, HJURP, HLA-DPA1, HLA-DPB1, HMBS, HMG20B, HMGA1, HMGB2, HMMR, HNF1A, HOGA1, HPCAL1, HPDL, HRAS, HROB, HSF1, HSF4, HSPA12B, HSPBP1, HSPG2, HYOU1, ICAM1, ICAM2, ICAM3, ICAM4, ICAM5, IFFO1, IFI27, IFI35, IFITM1, IFITM2, IFITM3, IFRD2, IGFBP4, IGFBP6, IGFLR1, IGSF10, IKBKE, IKBKG, IL12A, IL15RA, IL23A, IL27RA, IL32, IMP4, IMPDH1, INAFM1, INCENP, INF2, INKA1, INPP5J, INSYN2B, INTS1, INTS11, IPO4, IQGAP3, IRAK1, IRF1, IRF2BP1, IRF7, IRX1, ISM1, ISOC2, ISYNA1, ITGA2B, ITGB2, ITGB4, ITGBL1, ITM2C, ITPK1, ITPRIPL1, JADE2, JAG2, JAK3, JAM3, JDP2, JMJD8, JOSD2, JPH3, KATNB1, KCNC1, KCND1, KCNH3, KCNIP3, KCNK5, KCNN4, KCNQ1, KCNS1, KCTD13, KCTD17, KDR, KHK, KIAA1614, KIF14, KIF15, KIF18A, KIF18B, KIF20A, KIF21B, KIF22, KIF2C, KIF4A, KIF5A, KIF7, KIFC1, KIFC3, KLC2, KLF15, KLF16, KLHDC4, KLHL17, KMT2B, KMT5C, KNL1, KRABD1, KRABD3, KREMEN2, KRT15, KRT18, KRT19, KRT7, LAGE3, LAMA5, LAMTOR2, LAMTOR4, LAPTM5, LARGE2, LAT, LBHD1, LCAT, LCK, LCP1, LEF1, LENG8, LGALS1, LHB, LHFPL4, LIF, LIG1, LIMD2, LIME1, LIN7B, LIPE, LLGL1, LMAN2, LMF2, LMNB2, LMTK1, LMTK3, LNP1, LONP1, LOXL2, LRCH4, LRFN4, LRG1, LRP3, LRP5, LRRC20, LRRC45, LRRC56, LRRC61, LRRC71, LRWD1, LSM10, LSM2, LSM4, LSMEM2, LTBP3, LTBP4, LY6E, LZTS2, MAD1L1, MAD2L1, MAD2L2, MAMDC4, MAN2C1, MAP2K2, MAP2K3, MAP3K11, MAP3K14, MAP4K2, MAPK12, MAPK15, MAPK8IP1, MAPK8IP3, MAZ, MBD3, MBD6, MCCD1, MCM2, MCM5, MCM7, MCRIP1, MCRIP2, MCRS1, MED16, MED25, MELTF, METRN, METTL1, METTL26, MFNG, MFSD2B, MGAT5B, MGRN1, MIB2, MICALL2, MICB, MICOS13, MIER2, MIGA2, MIIP, MKI67, MLST8, MMP17, MMP25, MMP9, MND1, MOB2, MON1A, MPG, MPND, MPST, MPV17L2, MROH1, MROH6, MRPL11, MRPL12, MRPL17, MRPL23, MRPL38, MRPL4, MRPL41, MRPL55, MRPS12, MRPS2, MRPS26, MRPS34, MSRB1, MT1E, MT2A, MTARC1, MTCL2, MTFP1, MTFR2, MTG2, MTLN, MUC4, MUC6, MUTYH, MVB12A, MVD, MYBBP1A, MYBL2, MYH15, MYH7B, MYL6B, MYLK2, MYO15B, MZT2A, MZT2B, NAA38, NAALADL1, NACAD, NACC1, NAGPA, NAGS, NAPRT, NAT14, NCAPH, NCAPH2, NCDN, NCKAP5L, NCKIPSD, NCLN, NCOR2, NDC80, NDOR1, NDUFA11, NDUFA13, NDUFA3, NDUFA7, NDUFB10, NDUFB7, NDUFS7, NDUFS8, NDUFV1, NECAB3, NEIL3, NEK2, NEK8, NELFB, NEURL1, NEURL2, NEURL4, NFIC, NFIX, NFKBID, NGFR, NHERF2, NINJ1, NLE1, NLRC5, NME3, NME4, NME8, NMRAL1, NOC4L, NODAL, NOTCH4, NOXO1, NPDC1, NPM3, NPPA, NPRL3, NR1H2, NR2F1, NRGN, NSUN5, NT5C, NT5DC2, NTHL1, NTMT1, NUBP2, NUCB1, NUDT1, NUDT14, NUDT22, NUF2, NUP210, NUSAP1, NUTM1, NUTM2B, NUTM2G, NXPH4, NYAP1, OAZ1, OBSCN, OBSL1, OGFR, OIP5, OMD, OPLAH, OPN1SW, ORAI1, ORC1, OSBPL7, OSGIN1, OSR1, OST4, P2RX6, P2RY11, P2RY6, P3H3, P3H4, PABPC1L, PACSIN3, PADI3, PAFAH1B3, PAK3, PALD1, PARP10, PAXX, PBK, PC, PCDH20, PCED1A, PCGF2, PCK2, PCLAF, PCNX3, PCOLCE, PCSK9, PCYT1B, PCYT2, PDE2A, PDE4A, PDIA4, PDLIM2, PDLIM7, PDXP, PEAK3, PEAR1, PEMT, PER1, PEX11G, PEX16, PFAS, PFKL, PGAM5, PGAP6, PGGHG, PHF19, PHPT1, PIDD1, PIERCE1, PIEZO1, PIF1, PIGQ, PIH1D1, PIMREG, PIN1, PIP5K1C, PITPNM1, PKD1, PKMYT1, PKN1, PKN3, PKP3, PLAC1, PLAT, PLBD2, PLCB2, PLCH1, PLEC, PLEKHB1, PLEKHF1, PLEKHG4, PLIN4, PLK1, PLLP, PLOD3, PLTP, PLXDC1, PLXND1, PNKD, PNKP, PNPLA6, POC1A, POLD1, POLD2, POLR2E, POLR2F, POLR2I, POLR2J, POLR2L, POLR3H, POLR3K, POLRMT, POMGNT2, POP7, PPDPF, PPP1R12C, PPP1R14B, PPP1R16A, PPP1R37, PRADC1, PRC1, PRDX2, PRG2, PRKAR1B, PRKRIP1, PRMT1, PRMT2IP, PROB1, PROCA1, PRR11, PRR12, PRR22, PRR5, PRRT2, PRSS21, PRSS53, PRXL2B, PSD, PSKH1, PSMB10, PSMB9, PSRC1, PSTPIP1, PTGES2, PTMA, PTOV1, PTPN23, PTPRCAP, PTRH1, PUF60, PUS1, PUSL1, PYCARD, PYCR1, PYCR3, PYGM, PYROXD2, QPCTL, QSOX2, QTGAL, QTRT1, RAB11B, RAB17, RAB1B, RAB20, RAB26, RAB34, RAB36, RAB40C, RABAC1, RABEP2, RAC3, RAD23A, RAD54L, RAD9A, RAI1, RANBP1, RAPGEF3, RAPSN, RARA, RASIP1, RASSF4, RASSF7, RAVER1, RBCK1, RBM24, RBM38, RBM42, RCN3, RCOR2, RDM1, REC8, RECQL4, REEP2, RELL2, RELT, REX1BD, REXO1, RFNG, RFX1, RFXANK, RGS14, RGS16, RGS3, RHBDD3, RHBDL1, RHOT2, RHPN1, RILPL1, RILPL2, RIN1, RIN3, RINL, RIPOR1, RNASEH2A, RNF126, RNF166, RNF207, RNF26, RNFT2, RNPEPL1, ROBO3, ROBO4, ROGDI, ROMO1, RPA3, RPA4, RPH3AL, RPL18A, RPL22L1, RPL28, RPL35, RPL36, RPL39L, RPLP1, RPLP2, RPP25, RPP25L, RPS15, RPS17, RPS19BP1, RPS2, RPS28, RPS5, RPS6KA1, RPS6KB2, RPS6KL1, RPS9, RPUSD1, RRAS, RRM2, RRP12, RRP7A, RRP9, RTEL1, RUMY2, RUNDC3A, RUSF1, RUVBL2, RXFP4, SAC3D1, SACK1D, SAP25, SAPCD2, SARS2, SART1, SBF1, SBNO2, SCAF1, SCAND1, SCARA3, SCARB1, SCARF2, SCN2A, SCRIB, SCYL1, SDF2L1, SDF4, SDHAF1, SDSL, SECTM1, SELENOO, SEMA3B, SEMA3G, SEMA4C, SERHL2, SERINC2, SERP2, SERPINF2, SETD1A, SF3A2, SF3B5, SFXN2, SGIP1, SGO1, SGSH, SGTA, SH3BP1, SH3GL1, SH3TC1, SHANK3, SHARPIN, SHISA4, SHKBP1, SHMT2, SHROOM1, SIGIRR, SIPA1, SIRPB1, SIRT6, SIVA1, SKA1, SKA3, SLC11A1, SLC12A7, SLC12A9, SLC15A3, SLC16A3, SLC17A9, SLC19A1, SLC19A3, SLC22A17, SLC25A1, SLC25A10, SLC25A19, SLC25A22, SLC25A35, SLC25A39, SLC25A53, SLC26A1, SLC27A5, SLC29A2, SLC2A4, SLC2A4RG, SLC2A6, SLC2A8, SLC33A2, SLC39A13, SLC39A4, SLC39A5, SLC43A1, SLC43A2, SLC43A3, SLC47A1, SLC49A3, SLC4A2, SLC4A3, SLC4A9, SLC52A2, SLC68A1, SLC75A1, SLC7A2, SLC7A4, SLC7A5, SLC9A3, SLC9A5, SLFN11, SLFNL1, SLX9, SMCO4, SMIM10L2B, SMIM29, SMTN, SMYD5, SNAI3, SNAPC2, SNAPC4, SNCG, SNRNP25, SNTA1, SNX22, SNX8, SORBS3, SPAG5, SPATA20, SPATA21, SPATA2L, SPC24, SPC25, SPDEF, SPEG, SPHK2, SPINDOC, SPNS2, SPOUT1, SPPL2B, SPSB2, SPSB3, SREBF1, SRM, SRPK3, SSBP4, SSNA1, ST6GALNAC4, STAC, STAMBPL1, STC2, STKLD1, STMN3, STOML1, STUB1, STX10, STX1A, STXBP5L, SULT1A1, SUSD2, SUV39H1, SV2A, SYDE1, SYMPK, SYNE4, SYNGAP1, SYT11, SYT12, SYT8, SYTL1, TACC3, TAF1C, TAPBPL, TARBP2, TAS1R3, TBL3, TCEA2, TCEAL7, TCF7L1, TCIRG1, TCOF1, TEAD4, TEDC1, TEDC2, TEKTIP1, TELO2, TEX13B, TFAP4, TFF3, TFPT, TGIF2, TGM2, THAP3, THAP4, THAP7, THBS2, THEM6, THOP1, THY1, TICRR, TIGD5, TIMM10, TIMM13, TINAGL1, TIPE1, TK1, TKT, TLR4, TMED1, TMEM129, TMEM132A, TMEM160, TMEM161A, TMEM198, TMEM200B, TMEM201, TMEM222, TMEM255B, TMEM39B, TMEM54, TMEM86B, TMEM88, TMEM94, TMEM97, TMPRSS6, TMSB10, TNK2, TNNI2, TNRC18, TNS2, TOMM40, TONSL, TOP2A, TP53I13, TPX2, TRABD, TRABD2A, TRAF2, TRAF4, TRAF7, TRAIP, TRAP1, TRAPPC5, TRAPPC6A, TREH, TREM2, TREX1, TRIB3, TRIM46, TRIM47, TRIP13, TRMT1, TRMT2A, TRMT61A, TRO, TROAP, TRPM6, TRPV2, TSC22D4, TSLIG3C, TSNARE1, TSPAN4, TSPO, TSPOAP1, TSR3, TSSC4, TSSK1B, TTK, TTLL12, TTYH1, TUFM, TVP23A, TWF2, TWIST2, TXNDC5, TYK2, UBA7, UBALD1, UBE2C, UBE2S, UBTD1, UBXN11, UCHL1, UCKL1, UCN2, UGT1A3, UGT8, UNC13D, UNC93B1, UQCC3, UQCR10, VARS2, VGF, VNN1, VPS28, VPS51, VSTM2L, VWA1, WDR17, WDR18, WDR24, WDR38, WDR4, WDR62, WDR74, WDR81, WDR83, WDR83OS, WDR90, WDR97, WFDC2, WFS1, WIPF3, WIZ, XAB2, XRCC3, XYLB, XYLT2, YDJC, YIPF2, ZACN, ZBTB12, ZBTB17, ZBTB45, ZBTB48, ZC3H3, ZDHHC11, ZDHHC12, ZDHHC24, ZDHHC8, ZFPL1, ZFPM1, ZGLP1, ZGPAT, ZMYND19, ZNF114, ZNF205, ZNF213, ZNF239, ZNF280B, ZNF358, ZNF385A, ZNF414, ZNF444, ZNF488, ZNF492, ZNF496, ZNF511, ZNF512B, ZNF593, ZNF598, ZNF653, ZNF76, ZNF771, ZNHIT2, ZNRD2, ZWINT, ZYG11A
Column: 42003_2021_2167_MOESM10_ESM.xlsx-upregulated_genes-1782_genes_are_up-regulated_by_IL7_adjusted_p-value_0_05_log2FoldChange_1_and_normalized_number_5
Caption: Supplementary Data 7

Genes (215): ACE2, ADAMTSL3, ADAR, AIM2, ANXA10, APOBEC3F, APOBEC3G, APOL1, APOL2, APOL3, APOL4, APOL6, ATF3, ATP10A, B2M, BATF2, BLZF1, BMX, BST2, BTN3A1, C1R, C1S, C2orf66, CALHM5, CARD16, CASP1, CASP10, CASP4, CASP7, CCDC181, CCNA1, CEACAM1, CFLAR, CHL1, CIMAP1B, CLEC7A, CMPK2, COXFA4L3, CPEB3, CSRNP1, CTNNA3, CXCL10, CXCL11, CXCL17, CXCL9, DEFB1, DHX58, DTX3L, DUOX2, DUOXA2, EGR1, EIF2AK2, ERG, ETS2, ETV7, FAM81B, FAP, FBXO39, FBXO6, FGD2, FOSB, FOXN2, FYB1, GBP1, GBP2, GBP3, GBP4, GBP5, GIMAP2, GTPBP1, HCAR2, HCAR3, HERC6, HLA-B, HLA-C, HLA-E, HLA-F, HSD3B7, HSH2D, IDO1, IFI16, IFI27, IFI35, IFI44L, IFI6, IFIT1, IFIT1B, IFIT2, IFIT3, IFIT5, IFITM1, IFITM3, IL15, IL15RA, IL16, IL1RN, IL22RA1, IRF1, IRF2, IRF7, ISG20, JAK2, KBTBD8, L3MBTL4, LAMP3, LAP3, LGALS3BP, LGALS9, LMO2, LRP2, LY6E, MAP2, MAPK8IP2, MUC15, MYD88, N4BP1, NCAPH2, NCOA7, NFASC, NKD1, NLRC5, NMI, NOD2, NR1D1, NR4A1, NR4A2, NUPR1, OAS1, OAS3, OASL, OGFR, OPTN, OR52N4, OVOL1, PABIR3, PARP10, PARP12, PARP9, PATL2, PCDH17, PDZD2, PHF11, PLAAT2, PLAC8, PLEKHA7, PLSCR1, PLSCR2, PMAIP1, PML, PSMB8, PSMB9, PTK2B, PTPRR, RBCK1, REC8, RIGI, RNF114, RNF122, RNF144A, RNF19B, RNF213, RSAD2, RTP4, SAMHD1, SECTM1, SERPINB9, SHFL, SLC13A5, SLC15A3, SLC25A28, SLC2A12, SLC6A13, SLFN5, SMTNL1, SOCS1, SOCS3, SP110, SP140L, STARD5, STAT1, STUM, SYNPO2, TAP1, TDRD7, TENT5A, TENT5C, THEMIS2, THRA, THSD1, TICAM1, TLDC2, TLR3, TNFSF10, TREM1, TRIB1, TRIM14, TRIM21, TRIM22, TRIM25, TRIM38, TRIM56, TRIM69, TTLL11, TYMP, UBA7, UBE2L6, UBQLNL, UGT2B7, UNC45B, USP18, XAF1, XRN1, ZBP1, ZNF467, ZNFX1
Column: 42003_2021_2167_MOESM12_ESM.xlsx-Sheet1-Supplmentary_Table_9_List_of_all_genes_induced_by_all_interferons
Caption: IL6 activated 1432 genes, IL7 1782 genes, and GH 2807 genes. A total of 22**9**  Supplementary Data 9

Paper: PMC8172581 (part 3 of 3)
